Paper: PMC12283625
Source: Rummagene, which extracts columns of genes from supplementary tables. Genes are given as human symbols even where the study used another organism, and not in the table's order.

Column: Table1.xlsx-Sheet1-Kinase
Genes (49): ACVR1, ALK, BMPR1A, CDC7, CDK6, CDK8, CDK9, CLK2, CLK3, CSK, DYRK1A, EEF2K, EIF2AK1, EPHA3, EPHA5, EPHA6, EPHB2, EPHB3, EPHB4, ERBB2, FER, FES, FGFR2, FGFR3, FGFR4, HASPIN, JAK2, LIMK1, MAP2K1, MAP2K2, MAP2K3, MAP2K6, MAP2K7, MAP3K1, MAPK9, MAST2, MET, PLK2, PRKCI, RET, RIPK2, ROR2, STK11, SYK, TEK, TNNI3K, TYRO3, ULK3, WEE1

Column: Table3.xlsx-Sheet1-Kinase
Genes (6): DYRK1A, ERBB2, FER, MAP2K2, MET, SYK
